Paper: PMC10337759
Source: Rummagene, which extracts columns of genes from supplementary tables. Genes are given as human symbols even where the study used another organism, and not in the table's order.

Column: DataSheet_1.pdf-0-Unnamed_0
Caption: differential gene analysis as previously described (17, 18). Chemokine related genes were listed in **Table S1**  Click here for additional data file
Genes (14): CCL1, CCL11, CCL13, CCL14, CCL15, CCL16, CCL17, CCL18, CCL2, CCL3, CCL4, CCL5, CCL7, CCL8
